Paper: PMC4628864
Source: Rummagene, which extracts columns of genes from supplementary tables. Genes are given as human symbols even where the study used another organism, and not in the table's order.

Column: v1.xml-Table_2-Gene
Genes (12): CCR1, ERAP1, FUT2, IL10, IL12A, IL23R, KLRC4, MEFV, NOD2, STAT4, TLR4, TNFAIP3

Column: v1.xml-Table_3-Unnamed_0
Genes (8): ERAP1, FUT2, IL10, IL12A, KLRC4, MEFV, STAT4, TNFAIP3
